Gene lists read by software from the paper's tables and supplementary files (Rummagene). Names were converted to human gene symbols, whatever the organism studied; row order is not kept.

Genes (9): AMOTL2 CDR2 EXT1 GADD45A IER3 MYC PFKFB3 RIPK4 SLC35E1
Column: SCI2010-782967.nxml--Gene_symbol

Paper: PMC2963182
